Gene lists read by software from the paper's tables and supplementary files (Rummagene). Names were converted to human gene symbols, whatever the organism studied; row order is not kept.

Genes (1107): GLP1R, CASP9, MMP3, GRM1, NCOR2, YAP1, TSC2, HBEGF, MSMB, ILK, SETD2, PHEX, APOE, KLF6, RTN1, IFI16, FADD, CCN2, ERG, SATB2, BCL2A1, GNRH1, ARF1, MCL1, TNFRSF11B, EIF2AK1, MIEN1, CHGB, HSD3B2, CEACAM1, PIK3CG, TF, DDC, RAB5A, ERCC1, VHL, CALR, RAC1, NBN, ZEB1, RPS27A, PRKAR1A, CREM, PAX6, PIK3CB, JUNB, HSPA9, CFHR1, HIF1A, ZBTB16, MUC1, LGALS1, DLST, CYP21A2, USP8, ITGB2, NCAM1, CFH, BCL2, IGFBP3, RARB, ISL1, SIRT2, NR1H2, TWIST1, IFNA1, STXBP1, SSTR5, CYP17A1, PTPN6, SMARCA4, CEACAM5, PECAM1, PRKD2, IL17F, DDIT3, DEAF1, BMAL1, PDE4A, ACTC1, CXCL8, NME1, MSH6, NFKBIA, SDHC, GATA3, PTPRN, OXTR, ROS1, PHOX2B, HTR2A, CALM1, BIRC3, PAK4, MUC5AC, CFLAR, RTN2, CFTR, ITGB1, SERPINE1, GFRA1, ESR1, CDKN1C, KITLG, PPARG, SERPINF1, ADIPOR1, CRK, CARTPT, MME, NTRK3, MDM2, GLI3, SPP1, NTF3, ADA, SLC25A11, CHUK, FGF23, PITX2, PDGFRB, ADAM17, CYP11A1, ANXA5, HDAC9, PIKFYVE, PAK5, TGFBR2, DLK1, MIF, NR5A1, GLI2, SLC7A5, GREM1, CISH, TNFRSF11A, GIPC1, CDK5R1, DRD1, KDM5B, CUX1, EPHA2, UHRF1, PAX8, CD4, PNMA2, PRKAA1, IRS1, PDX1, IL11, CCL4, PROS1, MEF2A, CDK5, ATOH1, SESN3, MAP2, TFAP2A, ARRB1, CSF1, FOXP3, UNC13D, GSN, PYY, MMP2, LIMK1, PLG, CDH1, FOSL1, SHBG, MST1R, CXCL12, FFAR4, SCG3, SCN4A, LTA, IL17A, CASP3, CDKN2C, WT1, HMGCR, FGF8, DRD2, TCF7L2, ATM, VIP, ANXA1, CASR, CDC25A, TNFRSF1B, S100A1, CR1, CTLA4, DAB2IP, ADCY10, KIF16B, YWHAG, EZH2, MMP14, WASL, PSCA, STAT2, CNR1, BMP4, IL15, TERF2, MAP3K7, UGT1A1, LBR, SYP, DEK, FLT4, BMP6, IGF1R, MTOR, DUSP1, MC1R, YY1, IGFBP1, WWTR1, CCK, ADM, HNF1B, PIAS1, KRT8, ITGB3, SOX10, NRG1, PPM1D, ZFHX3, FUS, PTPN11, PTEN, NCOA3, SCG2, ABCC9, CYP19A1, TCF3, CEBPB, EP300, TIAM1, CCAR1, PDE5A, CDKN3, NONO, MTHFR, BRAF, PAK1, TNFSF10, MAPK8, APPL1, IDO1, MAPK11, ADRB1, GGH, AGT, MDM4, BAK1, S100B, GRB2, PAX3, SSTR3, E2F1, CCN1, TP73, GNAQ, PER2, CCNA2, SKP2, TFDP1, TH, NQO1, MAPK1, FGFR2, MGMT, ERBB3, SMARCB1, RPS6KA3, LEP, VDR, MCM7, CD47, SCN8A, ROCK1, CA9, SIRT1, PLD1, FGF2, RB1, CCL11, GRIA2, MAPK14, GJA1, EMP2, PPARA, INSM1, RHOD, POU1F1, PTK2B, MITF, PCSK1, TAC1, LNPEP, TAF1, PER1, MET, WNT3A, IGF2, AIP, LEF1, CHEK1, CYP1A1, NF1, KLF5, IGFBP7, E2F4, PTPRN2, SOCS1, HMOX1, CTSD, SRC, NR4A2, NRF1, EDN1, ARPP21, RELA, NOTCH2, NKX2-1, FGF21, PSMD4, GCG, DYRK1A, RGS17, FGF1, RHOB, HES1, RBBP7, ELK1, UCHL1, HSPB1, NTRK2, EDN3, LIF, KLF4, GAPDH, TEK, CXCL10, CTSL, CSF3, TGIF1, ARMC5, PROX1, MLH1, SIAH1, SDHAF2, CRH, TSHR, NR0B2, BMPR2, YWHAH, MSR1, KRT19, SEPTIN2, SIN3A, PTPRC, ATP4A, GRIN2A, RESP18, CFL1, FASLG, RASSF1, CDC25B, GFI1, CD40LG, CD36, NR4A1, CCKBR, PAWR, BAX, LIFR, RETN, EPAS1, IGFBP5, STAT6, CDX2, SLC6A2, HMGB1, URGCP, SLC18A2, PRNP, IKZF1, TOP2A, SUZ12, GIT1, BDNF, CCNE1, FURIN, RIMS1, SHH, MAPK9, ACP1, RAB1A, KDM5A, UCP2, GCM2, TGFB2, DNMT3B, RTN4, STUB1, RBBP8, FGFR4, EPHB2, PCSK1N, STAR, PAX5, CRAT, HGS, CCNE2, HDAC4, IL1B, RBL1, PLEK, KRAS, NRP1, E2F2, IKBKB, RNASEL, CCNG1, MAOA, IAPP, POLR2L, CDK9, APC, VEGFA, KDM1A, KIT, EGFR, HDAC3, AXL, CRY1, ABCC8, HSPA4, KISS1, APAF1, AR, RTN3, KRT14, GRIN2B, BIRC2, MAP2K1, GAST, CCND2, JAK2, VIL1, HDAC5, IL1A, IL13, DBH, LPL, KCNJ11, DUSP19, XIAP, PKD1, OXT, NFKB2, PLAU, CXCL2, PLCG1, CYP27B1, GDF15, OTP, MMP7, AKT2, SMAD2, GSK3B, MAPT, AURKA, PDGFA, SPARC, THBD, SLC3A2, NEK2, HOXA10, PIK3CA, TET1, IL18, POU3F2, GPR101, BMP2, NGF, ARHGEF7, AKT1, GHRL, TNFRSF10A, ELAVL1, FASN, COMMD1, TMPRSS2, CHGA, DLL1, GADD45A, HDAC1, HTR1A, DDR2, RGS19, TET2, PTTG1, FOXO1, ARX, PTH, DDB2, REN, BRCA1, JAG1, ERBB2, INS, ATF1, CDKN1A, GRIN1, SOX2, ORAI1, HSPG2, OGT, ANGPT2, CSNK2A1, FH, LHX3, RBBP4, BCL2L1, ALK, PTGER4, NOS3, OSM, ACE, ATP12A, FOS, IL5, MRTFA, GNAS, RAPGEF4, CRP, ODC1, TNFRSF1A, TMEM127, GRK2, IPMK, TTN, GRK5, NDRG2, CCL2, NEUROD1, PRKAR2B, BBC3, SNAI2, IL6, EPO, HLA-A, TIMP2, TUG1, ERBB4, GFAP, DUSP12, CSNK2A2, PIK3R1, PLAUR, MAPK10, MAX, GH1, CDK6, CHEK2, RET, LOX, F2R, CAMK2G, HCRT, REST, ASCL1, EZR, IFI27, CHRNA7, STIM1, RALA, LMNB1, FOXM1, PTH1R, AIRE, TG, TNFRSF10B, ACTA2, DPP4, NFKB1, TRPV1, ITGAV, CXCR3, SSTR1, CYP24A1, MAP1B, CACNA1A, TXN, MMP1, HLA-DQB1, CRHR1, SOD2, PTPN1, CXCR2, KEAP1, CLOCK, PDGFB, TRAF2, IRS2, BMP7, PXN, KLK3, NUTM1, BRCA2, PARP1, CYCS, LIN28B, H2AC18, GRP, ADORA2A, GPC3, CEBPA, CST3, CHD8, NOTCH1, TP53AIP1, MBP, NR0B1, FOXO3, DLL3, SCTR, MAFA, VGF, CCR5, MC4R, SMARCA2, TIMP3, MXI1, CTNNB1, LRP5, ITGB4, BIRC5, ELANE, NDRG1, PLA2G6, PTCH1, BID, STAT5B, RIGI, ATRX, HAVCR2, CGA, PCNA, KIF5B, JAK1, EGLN1, ARRB2, ELP1, WNT2, WAS, FOXA1, ELF1, PKM, POU5F1, PRKCA, BCL10, FANCD2, RAPGEF3, KIF1B, PTPN3, CDKN1B, KRT20, GCK, IL23A, BMI1, DNM2, F3, FKBP5, FOLH1, HRAS, EPHA3, PAX4, KRIT1, NCOA2, FLCN, KDR, FYN, NOS1, AFP, NR3C2, PAM, NCOR1, MAPK3, SLC2A2, CDC42, AVP, NPPB, RAB11A, ADGRG4, PRMT5, GATA2, MKI67, USF1, PLCB3, TGFB1, FLT3, H3C1, PROM1, PLSCR1, BMX, MYOD1, PSMD10, SORL1, CLU, CTNNA1, CCND1, PSMA7, CNOT1, SMAD7, DSP, SCGN, CDKN2B, E2F3, CADPS, EIF2AK3, SNCA, FST, TLR4, ENG, GCGR, LYST, PRKAB1, SCG5, F2RL1, KISS1R, VCP, NES, ACP3, WEE1, LEPR, BGLAP, CDH2, CCNB1, NPR3, SREBF1, MEF2C, CSF2, NPPA, GATA1, KNG1, GHRHR, RELN, IL2RA, MUSK, SDHB, DLG3, ICOSLG, KCNB1, IGF1, NTRK1, IL10, AREG, SOD1, SHC1, SMAD4, CSF1R, HSF1, SPI1, RBL2, CHL1, KL, IL7, PCSK2, VEGFC, VIM, NUCLEOLIN, PCK1, TLR2, STAT1, CALCA, RHOA, SNAI1, MAPK8IP1, OPRM1, SMAD3, USP7, CD14, DNMT1, PSMB8, THBS1, SOX4, CCND3, CYP11B2, STK11, TFRC, PCSK9, ARF6, HMGA1, IL12A, ARID1A, HNF1A, PTGS2, ADIPOQ, TGFA, BAG3, PDPK1, GHR, SP1, ACTB, HOXB13, SDHD, MYD88, DES, BCR, PEG10, BRD4, SOX9, EGF, TSPO, CACNA1D, PIK3CD, LMNA, ESRRB, ETS1, AGTR1, GDNF, EIF2AK2, PRKAA2, ATF4, TJP1, NOP53, NAMPT, NRAS, MYCN, LCN2, ASXL1, TRPS1, FGF10, POU2F1, BECN1, PDCD4, MYOG, PBX1, UBC, TERF2IP, STMN1, REL, CXCR4, IFNB1, GNAI2, PDCD1, FLNA, ADRB3, TRPV6, PRL, RORA, LCK, EDNRB, HSPA5, EIF4E, INSR, ENO1, CDC25C, SCN9A, DNMT3A, ARHGEF2, HSD11B2, APLN, TYR, GLUL, KRT7, CASP8, CCL5, APOA1, KRT5, GPER1, KMT2A, CDK4, MEN1, NEUROG3, RACGAP1, PRKACA, DAXX, AHR, ESRRA, SCN5A, TNF, LGALS3, EIF4EBP1, PCSK6, FSCN1, IL6R, G6PD, WNT11, HSP90AB1, TFF1, CACNA1C, DAPK1, ABCG2, PPARGC1A, ID1, CYP1A2, CREBBP, SERPINA3, BIN1, NKX3-1, CXCL1, VTN, STX1A, UBE2I, SST, GHRH, STAT5A, RBX1, PTPN2, CD44, IL2, IGF2BP2, BMPR1A, PPY, PRKCE, PDGFRA, PTHLH, RUNX3, POMC, ESR2, CREB1, RYR1, RIMS2, SDHA, IL4, GLI1, RAB27A, ITPR1, SLC5A5, TERT, POU4F1, CA2, CHMP3, CDK8, SCT, RARS1, TBP, CDK2, MYBL2, CSNK1A1, IGF2BP3, IFNG, ZNF521, PPP1R12A, CUL1, HGF, IRF2, KRT18, ENO2, MDH2, TYMS, SLC6A3, SPHK1, NPM1, GSTP1, UCP1, FGFR1, ADRB2, PPP1R1B, PGR, RPS6KB1, ANXA2, PRKD1, TSG101, WFS1, NOS2, PIM1, GFI1B, STAT3, CD8A, HNF4A, NR3C1, GAL, GAD1, GHSR, IGFBP2, CCR6, PALB2, SNAP25, OPRK1, GRPR, PTGS1, SUV39H1, NGFR, ALB, FMR1, PRKCI, CDC73, DKK1, HTT, AGRP, WNT5A, GRM5, GREB1, FOXP1, CAV1, CTNND1, BCL2L11, NFE2L2, CDH5, MTDH, ATF2, CPE, NPR2, ELAVL4, SOCS3, MSH2, RAD51, ANGPT1, FGF7, MAP2K4, NPY, FOXA2, HPSE, NCOA1, HSPA8, ID2, PIP, PIK3C2A, HDAC2, AURKB, PLK1, HSP90AA1, BAD, TRIB3, ADCYAP1, RUNX2, EGR1, MTA1, THRA, UCP3, SSTR2, PTK2, IL1RN, INHBA, JUN, CTCF, FN1, PRKDC, AMH, TP63, SFN, ITGA6, ACTA1, IL6ST, FLT1, PDPN, NFATC2, TUBB, TNFSF11, MX1, ASIP, ZFP36L1, ABL1, APP, NTS, SLC2A4, MMP9, VCL, PA2G4, MCRS1, HMGA2, CYP1B1, MYC, EPCAM, SDCBP, FTO, CCL3, HDC, CDK1, TIMP1, HNRNPU, MMP13, TRH, BAP1, EIF2AK4, JUND, TNFSF13B, KAT5, RECK, RAF1, E2F5, ARNT, INHA, FAS, CD274, EHMT2, AKT3, TSC1, HSPA1A, GTF2I, RELB, CASP10, GATA6, CD59, CDKN2A, IRF1, SLC6A4, GRN, SLC2A1
Column: Table_1.xlsx-Neuroendocrine_regulation_genes-TP53
Caption: 2A , 1173 neuroendocrine regulation-related genes and 1131 metabolism-related genes from GeneCards database ( **Table S1**)  5552 differentially expressed genes between pancreatic tumour and normal tissues were identified by TCGA and GTEx databases, and 1173 neuroendocrine regulation-related genes and 1131 metabolism-related genes were obtained in the GeneCards platform  Click here for additional data file

Genes (1066): INS, ITPA, TG, GCLC, CTSD, SLC19A3, DVL2, CPT2, CXCL8, DNMT3A, LRAT, SCN1A, CYP2C19, LDHA, PFKL, ABCD1, CBLIF, GNMT, COA6, SDHB, ENPP1, CYB5A, DGAT1, MB, PTGIS, LIPA, SCD, TRMT10A, FTCD, HSD11B1, AFP, CDC73, ALDOB, PHKB, GPI, TSHR, SCAP, SLC19A1, SLC39A4, SRD5A2, WWOX, IGF2R, ISCU, PGR, LDLRAP1, ADH1C, TPMT, ASNS, ALDH1L1, PTGS1, PET100, MTOR, GCH1, UGT2B15, AHCY, WNK1, NDUFS8, GAA, MME, NDUFAF5, DIO1, IL6, SLC52A2, ALDH18A1, CAT, OTC, CYP19A1, TPK1, GLDC, AK2, CYCS, PRKAG3, SLC25A4, VPS33A, PEX12, CH25H, MAN2B1, DDC, GCSH, STAR, SUOX, CDKN3, ACE, BSCL2, CIDEC, ENO3, GOT1, RXRA, NDUFV1, TCF7L2, BCKDHA, FGF21, MDH1, LONP1, SERPINC1, UGT1A5, FADS2, CYP4F2, SOST, SLC30A8, AGT, SCP2, HNF4A, STK11, HK1, GBE1, GGT1, TPI1, TPH1, ATG7, PRKAG1, TDO2, PPARA, MAPK14, BCKDHB, GCDH, PLG, SI, COX4I1, IAPP, ALDH1B1, UGT1A6, HSD3B2, DIO2, PLTP, PLA2G2A, VDR, GALNT2, SFTPC, HCRT, NDUFS4, MMP1, WDR72, NQO1, FLAD1, MLYCD, SERPINA1, NOS1, DHCR7, CA2, GPHN, SCO2, SDHAF1, PYCR1, NSDHL, CAV3, CYP17A1, ACLY, ACAT2, HADHB, FAM3B, ADA, ABCB4, SLC25A13, ZMPSTE24, SHPK, INSR, PNPO, LRP2, MC4R, BRAF, MOCS1, NDUFB11, SREBF2, BPGM, CYP2J2, NEU1, SIRT6, PGM1, VKORC1, AKR1C4, HMGCL, TNFRSF11B, GCM2, CYP11A1, MT-ND5, DHCR24, PRKAB2, CCK, CPT1B, LIPT2, CYP2C9, NNMT, HSD3B1, TH, ABCB1, TMEM70, CAPN10, NTS, AMN, SLC10A1, MT-ND4, ATP7A, ALAS2, PCSK1, JAK2, ALOX5, PIGA, FFAR4, HMGCR, LIPT1, SERPINA6, EIF2AK3, EPRS1, CYP27B1, MTTP, CD36, FOXO1, COQ2, HSD17B4, PNPT1, POLG2, LDLR, OPA3, HMBS, CYP2C18, PEX14, STX3, HSD17B3, FOXRED1, RYR1, MPV17, SLC17A5, ANGPTL8, HPGD, AGL, UMPS, ALOXE3, ATIC, CLOCK, CYP1A2, HADHA, SIRT3, GRHPR, INSIG1, ACACA, IL1B, RARRES2, MOCS2, NDUFA13, TSHB, DLD, NR3C1, CYP3A4, UQCRQ, ANGPTL4, CYP46A1, GAMT, PER2, TSPO, CYP11B1, UGT1A7, PPP1R3A, TFR2, SLC25A42, HSPG2, MCOLN1, ALDH2, SLC25A1, ASS1, GPAM, ERCC6, CAD, MMAA, NR1H3, SLC12A1, UROC1, PIK3R1, KLHL3, PARP1, CYP2A13, SCARB1, IGF2, DHTKD1, PHKA2, ALDH1A3, PPARGC1B, OGDH, DGKE, GSR, SLC40A1, CYP2D7, HLCS, FAAH, PCK1, DSG1, GALT, PPA2, PPP1R15B, DMD, MTNR1B, MTRR, GFPT1, CAV1, PTGS2, CBR1, TF, GNA11, PRPS1, IDUA, PYGM, FBP1, LEPR, NR1I2, ALDH7A1, NAGS, APP, ALOX15, PDK1, SLC22A5, SLC7A7, NPC2, GNAS, NADK2, ADH1B, ERCC2, MMADHC, LMNA, IDH2, HSD3B7, HEXA, UGT1A9, ADIPOR2, OPA1, MMUT, HRAS, IFNG, PLIN1, PRKAB1, CYP27A1, OXCT1, DBT, APOA1, DLAT, SERAC1, SLC26A3, KCNJ1, COX15, CYP4V2, MDH2, ADK, BTD, TAFAZZIN, LPIN1, SLC7A9, CYP4F11, SLC52A1, CLCNKB, PYGL, PHYH, ETFDH, RBP4, HAMP, HNF1A, IL18, LTC4S, ABCB7, ALDOA, KL, SUCLA2, SGSH, SLC19A2, NR3C2, BCKDK, BMP6, MTR, MAPK8, HSD11B2, TCN2, NFU1, CHKB, SLC2A4, GH1, NRF1, LRP1, CHKA, FABP4, LCAT, AKR1B1, CYP1A1, DSP, HGD, PKLR, APOE, GALNT3, SLC37A4, COX10, KYAT1, TMEM126B, CRYAA, LIPC, ABCD3, PRKAR1A, PDHX, SMPD3, ACACB, PGK1, BRCA1, SLC5A2, PNLIP, UQCRC2, CUBN, EPHX1, NDUFS7, GHRL, LPIN2, GALNS, PDHA1, REN, PEX2, CALCA, ASPA, MFN2, ANGPTL3, SIRT1, NAT1, ATP6V1B1, GNPTAB, MTHFD1L, NR1H2, SLC2A1, LIPE, FOXO3, SCNN1A, ALDH4A1, ALDH3B1, NDUFS1, TM6SF2, CSF2RB, ACADVL, GAPDH, NLRP3, NDUFB10, SIRT2, SLC2A2, TACO1, CUL3, DNMT1, ALG1, ABCG8, FTO, PTPN1, ALDH3A1, ATAD3A, GM2A, H6PD, CPS1, ALAD, SLC52A3, SHMT2, AKR1C2, PC, RORA, GCK, COX14, KCNJ5, ST3GAL4, CPT1A, ERBB2, BMAL1, TTPA, ACAD8, PLA2G7, HSD17B1, SORD, TGFB1, BCL2, PDK3, ARSB, CYP2E1, BCO1, UGT1A8, GLA, UGT1A4, AKT2, NPC1, HTR1A, PAX4, PPIG, CYP2B6, IL10, GUCY2C, CYP4F3, AHSG, SCO1, IBA57, SLC30A10, SLC6A9, HMGCS2, NR1I3, IRS1, FECH, KCNJ10, TFRC, GSTA1, TUFM, UGCG, FGF23, ALOX5AP, CD38, GSS, HBA1, GPD2, SLC6A3, HPD, HJV, SLC11A1, NT5C2, OCRL, LIPG, DMGDH, PEX1, APC, FAM3D, NR1H4, STXBP1, HAL, GSTM1, PPT1, MT-ND3, DHFR, TKT, CYP2A6, ALPL, FMO1, KYNU, FABP1, PCSK9, MOGS, CS, DGUOK, UGT1A1, ERFE, CYP21A2, WFS1, NAGLU, ADRB3, APOC1, PFKFB3, ODC1, SLC9A3, FXN, CYP2D6, SLC25A10, PPOX, RRM2B, LACC1, AGPAT1, PIK3CG, BMP1, PPARGC1A, CYP2F1, SPP1, PFKM, CTNNB1, GLB1, AUH, NR5A1, ZNF143, SDHA, GPLD1, SNCA, DPP4, PRODH, APOB, GALK1, IDH1, AGPAT2, PTEN, MT-ATP6, H2AC18, VEGFA, TWNK, APOA4, ACSL4, GLUD1, PCCB, SLC27A1, TAT, AKR1C1, AGXT, CYP2U1, KARS1, SLC5A5, GMPS, PDP1, ALPP, IREB2, GOT2, ACY1, GFM1, MVK, MCEE, MT-CYB, PNPLA6, GCKR, HP, SLC25A20, MANBA, AGK, BMP2, CYP24A1, ALB, MPO, PRKAG2, CYP4A11, BHMT2, DNAJC19, ELN, XDH, UQCRB, B2M, PLA2G6, CYP3A7, HEXB, PDXK, ABCB11, ALDH6A1, APRT, PDK4, SST, APOA5, NPC1L1, USF1, ARG1, CYP26B1, CD320, UCP2, FAH, CACNA1A, PEMT, FAS, VLDLR, AKT1, FADS1, AGA, ATP5F1A, NPY, FBXL4, DPYS, FTL, HLA-B, CYP3A5, MSMO1, PDX1, MTFMT, NDUFS2, PIK3CA, ACADL, FMO3, GYS2, ATP6V0A4, IGFBP3, ABCG2, PEX5, GNB3, CARTPT, UGT2B7, FABP2, COMMD1, BHMT, LPL, ECHS1, LEP, SCNN1B, NHLRC1, SRD5A1, SLC25A15, GALC, SOD1, MT-CO2, PON1, LRPPRC, BCAT2, TKFC, L2HGDH, GALE, CYP1B1, ABCD4, ESR1, NUDT15, HADH, COX5A, QDPR, PRL, SLC20A1, ACP5, CCND1, SLC10A2, SLC25A19, ACO1, TK2, GK, ALOX12, PRKAA2, CYP4B1, LBR, ACADS, TYMP, SLC5A1, ADH7, SULT1E1, ACADM, MBOAT7, PER1, PIEZO2, TRPV6, MLXIPL, ETFA, MMAB, GYG1, C3, ACOX1, HIF1A, PNPLA8, MCCC1, SLC34A3, HSD17B10, FGFR1, SARDH, G6PD, PHGDH, ATM, PGAM2, SFTPB, DECR1, CP, GPX1, FBP2, MTHFR, CYP26A1, ALG2, APOC3, SPINT2, HKDC1, PTPN11, SULT1A1, PANK2, F5, NIT2, TTR, CCL2, TALDO1, SLC35C1, COMT, BGLAP, KHK, ALDH1A2, SLC3A1, IGF2BP2, NAMPT, AKR1D1, PIK3C2A, ABHD5, SLC25A12, PRDX1, PPARD, MPC1, YARS2, ABCA1, ALOX12B, NAT2, BSND, GYS1, SERPINE1, SIRT4, GUSB, AKR1A1, ADSL, SCNN1G, CYP11B2, GALM, ACSF3, PCCA, ASL, TLR4, DBH, PCK2, SDHD, MEN1, MRPS22, DCXR, AVP, NR0B2, CLCNKA, HK2, ADIPOR1, DPM2, INPPL1, TYR, ALG13, NOS3, GC, TANGO2, MGLL, PON2, AKR1B10, HTT, NPPA, GLYCTK, IGFBP1, DRD2, KRAS, GLP1R, IVD, F2, PLPBP, CCR6, TNF, CFHR1, ABAT, SLC20A2, SUCLG1, PTS, APOA2, GNE, SLCO1B1, GPD1, ABCC6, AMPD3, CRP, PLA2G4A, AASS, ABCC4, SLC46A1, DPAGT1, D2HGDH, CPOX, ADH4, MT-CO1, GBA2, GPT, CACNA1S, FDFT1, HFE, NARS2, ATP5F1E, MAT1A, NDUFA6, SUMF1, CASP8, SQSTM1, FOS, CFTR, PNP, CELA2A, CDIPT, POR, PHKA1, PHEX, ICOSLG, ANO5, DYRK1B, IDS, SLC2A3, COX8A, MAPK1, GSTT1, SOD2, GLUL, AMT, DPYD, AKR1C3, AGRP, SLC39A8, BCS1L, CYP2R1, SLC4A1, BLOC1S1, UPB1, SLC13A5, CNR1, ALDH1A1, SECISBP2, SMPD1, PYY, SURF1, GLS2, CTSA, APOC2, GSTP1, ALDH5A1, GAREM2, F12, TMPRSS6, EHHADH, HPRT1, ACADSB, HCFC1, BRCA2, STS, PNPLA2, ALDH9A1, PFKP, STAT3, ACVRL1, LMBRD1, PPM1K, LPA, SPTLC1, AMPD1, PEPD, SLC39A14, COG2, PKM, SLC16A1, AGXT2, ABCC1, CASR, EPHX2, POMC, ALDH3A2, CYP2S1, SQOR, FGFR4, PTH, MT-ND6, MAOA, ETFB, BAAT, BOLA3, SREBF1, MAOB, EPM2A, ACAD9, ACAT1, AHR, CYP7A1, NDUFAF6, CYP2C8, LCT, TSC2, ABCC8, FASN, TNFRSF11A, OPLAH, MT-ND2, FAM3A, CSF2RA, TYMS, FH, UGT1A10, LIAS, GSTZ1, SULT2A1, AR, EPO, MAT2A, SERPINA3, TPO, SARS2, CA5A, PPARG, NR1D1, ETHE1, SLC34A1, BCHE, TNFSF11, AK1, RETN, PTHLH, KCNJ11, CYB5R3, SLC6A8, FGFR3, CETP, GLS, HGSNAT, GSK3B, CBS, PNPLA3, OAT, THAP11, PHKG2, NDUFS3, ARSA, IGF1R, MTO1, PRKN, ADIPOQ, TP53, LRP5, MT-CO3, MGP, PEX10, NOS2, VCP, MCCC2, CTH, SHBG, FPGS, TNXB, PRKAA1, GBA1, PSAP, IGF1, MGAM, NFE2L2, PMM2, GHR, ARG2, ATP5F1D, HMOX1, RPIA, CYP7B1, CRAT, ABCC2, UCP3, G6PC1, GATM, NDUFA1, HIBCH, UQCRFS1, SLC26A1, AMACR, SOAT2, GCG, NDUFAF1, COX6B1, ABCA3, PEX6, SLC11A2, SULT1A2, UGT1A3, FAM3C, POLG, CYP4F8, TFAM, SCN4A, CD4, FTH1, SAR1B, MTHFD1, PAH, ATF4, ATP7B, SHMT1, C1QBP, AOX1, HOGA1, CYP4F12, ASAH1, ESRRA, MYC, UCP1, FBN1, WNK4, CES1, HBB, ADRB2, ABCG5, FABP5, IRS2, FOXA2, CTNS, MOCOS, MT-ND1, BDNF, SLC12A3, SELE, SGPL1, MTHFS, PEX7, UROD, SLC5A6, FDXR
Column: Table_1.xlsx-Metabolism_genes-MMACHC

Paper: PMC9895410
